Paper: PMC9528698 (part 16 of 51)
Source: Rummagene, which extracts columns of genes from supplementary tables. Genes are given as human symbols even where the study used another organism, and not in the table's order.

Column: NIHMS1835045-supplement-Supp_table_44_18.xlsx-TTN_control-Gene
Genes (132): ADCY9, ADGRG6, AFF3, ALCAM, ALOX15B, ANTXR1, ARRDC2, AUH, C12orf76, C5, CADM1, CCDC122, CCDC146, CCND3, CD163L1, CDAN1, CDC42EP3, CEP350, CHKA, CHPT1, CLDN5, CLEC4E, CNRIP1, COL14A1, CPM, CRISPLD2, CSGALNACT1, CTTNBP2, DEPTOR, DOCK5, EAF2, ELL2, ELMO1, FAM117B, FAM177B, FAR2, FKBP5, FMN1, GAB1, GALNT2, GAREM1, GCLC, GFOD1, GLIS3, GRB10, HCLS1, HECTD4, IGF1R, IL11RA, INSR, IRAK3, KCNE1, KCNMA1, KLF7, KLF9, KLHL24, LHFPL6, LIMD1, LMO1, MAN1A1, MDM2, MERTK, MOB3B, MPPED2, MRC1, MRPL3, MS4A4A, MS4A4E, NCK2, NHSL1, NLRP1, NPPA, NPPB, OGFRL1, PALD1, PDE3B, PDE4D, PDGFB, PDGFC, PDK4, PELI2, PIAS2, PIEZO1, PMS1, PPFIBP2, PREX2, PRKCE, PRKCH, PRUNE2, PSMA1, PSME4, PSTPIP2, PTPRG, RCAN1, RCSD1, RHOBTB3, RPS6KA2, SDK1, SERPINI2, SESN1, SH2D4A, SH3BP5, SHMT1, SLC1A3, SLC35E3, SMAP2, SORT1, SPATS2L, SRGAP1, SRGAP2, SRGAP2B, SYCP2, TARS3, TBC1D16, TBXAS1, TFCP2L1, THRB, TIMP3, TMEM236, TMEM255B, TNFRSF21, TRIM7, TRPC1, TSHR, UBTD2, VXN, WASHC2A, YAF2, ZBTB16, ZDHHC14, ZNF189, ZNF846

Column: NIHMS1835045-supplement-Supp_table_12_18.xlsx-LMNA_control-Gene
Genes (33): ABCA9, ABTB2, ADGRL3, ANTXR2, BTG2, CPEB4, CPNE8, DZIP1, EPB41L4B, EPHA4, FKBP5, FOXO3, GADD45G, HLA-DMA, LDLRAD4, MAP2, MBOAT2, MID1, MTM1, NNMT, NPPA, NPPB, PLIN2, RANBP17, RASD1, RPGR, SAP18, SH3RF3, SLC6A6, SPOCK1, TENM3, ZNF189, ZNF727

Column: NIHMS1835045-supplement-Supp_table_12_18.xlsx-PKP2_control-Gene
Genes (209): ABTB2, ACSS1, ACTA1, ADAMTSL1, ADGRB3, ADGRL3, AKTIP, ANTXR2, APC, APPL2, ARHGAP24, ARHGAP26, ARHGAP42, ARL13B, ARRDC3, ARSJ, ASIP, ATP2C1, ATRNL1, B4GALT1, BACH1, BACH2, BBX, BCL2, BIRC7, BMP2K, BTBD8, BTG2, C1QTNF7, C1orf21, C3orf52, C5orf46, C6, C9orf85, CAST, CCDC93, CCL4, CCL5, CD83, CDHR3, CDKL5, CENPE, CFAP61, CHGB, CLSTN2, CNGB1, COTL1, CPEB4, CPED1, CRIM1, CTNND2, DHRS3, DHX15, DOCK4, DOCK5, DSTN, DYNC1I1, DZIP1, EDNRA, EGR3, EIF2AK3, ELL2, EPB41L4B, EPHA7, EVA1C, EXT1, EYS, FAM135A, FBXL7, FGD4, FKBP5, FNDC3B, FNIP2, FOXO1, FOXO3, GABRB1, GADD45G, GAP43, GPAT3, GPCPD1, GPR173, GRK3, GTF2H2, HBA1, HBA2, HBB, HEG1, HEPH, HEYL, HS6ST3, IGDCC3, INPP4B, IPO11, IRS2, JAK2, KHDC1, KLF12, KLF9, KLHL36, LDLRAD4, LMO7, LMOD2, LPL, LRRC1, LST1, MAP1B, MAP2, MAPK10, MAPK4, MBNL1, MBNL2, MBOAT2, MID1, MLF1, MLLT3, MSH4, MT-ND5, MT1X, MT2A, MTM1, MYBPC1, MYL12A, MYOZ2, NALF2, NHLRC1, NLRP9, NOL4L, NPPA, NPPB, OSBPL1A, OSBPL6, PAG1, PCDH9, PDK4, PDLIM3, PDZD2, PGAP2, PHLDA1, PIK3R1, PLCE1, PLIN2, PNMA1, POLB, PPP1R9A, PRF1, PRIM1, PROS1, PRSS54, PTPN1, RAB20, RANBP17, RASD1, RHOBTB1, RPGR, RPL41, RPS6KA2, RPS6KA6, RRAS2, S100A1, SAMD12, SETBP1, SH3RF1, SH3RF3, SLAIN2, SLC19A2, SLC1A3, SLC25A14, SLC25A5, SLC4A7, SLC6A6, SLC7A8, SLIT1, SMARCA2, SMIM8, SOS2, SPHK1, SPMIP2, SPOCK1, TBC1D1, TBC1D31, TBC1D4, TBCK, TEC, TENM3, TLE1, TMTC1, TRPC1, TSC22D3, TTC39C, TXK, UCHL1, UGGT2, USP25, USP53, USP9Y, UST, UTY, VCL, VWDE, WNT9A, XPR1, XRN1, YBX3, ZDHHC11, ZDHHC11B, ZFAND5, ZNF189, ZNF727, ZNF827

Column: NIHMS1835045-supplement-Supp_table_12_18.xlsx-PVneg_control-Gene
Genes (68): ABTB2, ADGRL3, ANKRD33B, ANTXR2, ARHGAP24, ATAD2, B3GALT5, BACH2, BCL2, C5AR1, CALB1, CCDC15, CDHR3, CLSTN2, COLQ, CREB5, CRIM1, CSMD1, DHRS3, DOCK5, EXT1, FAM111A, FBXO42, FKBP5, FNDC3B, FOXO3, FOXP2, GABRB1, GAS7, GREB1L, INO80D, INPP4B, MAP2, MATN2, NAAA, NEDD4L, NOVA1, NPPA, NPPB, PALLD, PARP8, PCDH9, PDZD2, PIP4K2A, PKD2, PLPP1, PROM1, RPGR, SGK3, SLC6A6, SNTA1, SPOCK1, ST3GAL6, STAT4, TAFA5, TBC1D1, TEC, TENM3, TMEM71, TTC39C, USP53, VCL, WDR44, XPO1, XPR1, ZBTB16, ZDHHC14, ZNF727

Column: NIHMS1835045-supplement-Supp_table_12_18.xlsx-RBM20_control-Gene
Genes (154): ABCG2, ACTA1, ADGRL3, APBB2, ATAD2, ATP1B3, BACH2, BCL2, BICD1, BTG2, C1QTNF7, C3orf52, C5AR1, C5orf46, CARMIL1, CDKL5, CLTCL1, COL23A1, COTL1, CPEB4, CPED1, CUX2, DCBLD2, DLG1, DLGAP1, DNAH7, DNAI1, DOCK5, EDA2R, EDNRA, EIF2AK3, ELL2, EPB41L4B, ERC2, EVI5, FAM81B, FAM89B, FARP1, FHL1, FKBP5, FNDC3B, FNIP2, FUT9, GADD45G, GALNT18, GAS7, GRIA3, HBA2, HDX, HEYL, HIVEP2, HOPX, HS6ST3, IL1R1, IL31RA, ITPR1, JAK2, KCNJ3, KCP, KLRD1, LDLRAD4, LPL, LRRC1, MAPK4, MB21D2, MBNL1, MBOAT2, MBTPS1, MEAF6, MED12L, MFSD2A, MID1, MLLT3, MOB3B, MRC2, MTM1, MYL12A, NAAA, NEB, NNMT, NOVA1, NPPA, NPPB, ODF2L, OSBPL6, OTUD1, OTULIN, PABIR3, PAG1, PAK1, PALM2AKAP2, PARP8, PDE3B, PDLIM3, PDZD2, PHF21B, PHKA1, PIP4K2A, PKD2, PLCE1, PLIN2, POM121L2, PPM1H, PPM1L, PSMA1, PTK2B, PWWP3B, RANBP17, RASD1, RBL2, RECK, RGS7BP, RNF150, RPGR, RPL41, RPS6KA6, RTN4, S100B, SH3RF3, SLC1A3, SLC22A5, SLC44A1, SLC6A6, SLC7A8, SLC9B2, SLC9C1, SMARCA2, SPMIP2, SPOCK1, ST3GAL6, STOX2, STX2, SVIL, TASP1, TBC1D1, TBC1D9, TENM3, TMTC1, TPM3, TTC39C, UGGT2, USP9Y, UTY, WWTR1, XIRP1, XPR1, ZBTB49, ZDHHC11, ZDHHC14, ZNF189, ZNF727, ZNF804A, ZNF827, ZSWIM6

Column: NIHMS1835045-supplement-Supp_table_12_18.xlsx-TTN_control-Gene
Genes (99): ABTB2, ACTA1, ADGRL3, ANTXR2, ARSJ, BACH2, BCL2, BTBD8, C1QTNF7, C5orf46, CDC50A, COLQ, COXFA4, CPEB4, CUX2, DCBLD2, DHCR24, DLG1, DOCK5, EDA2R, EDNRA, EPB41L4B, EPHA10, FARP1, FKBP5, FLNB, FLNC, FNDC3B, GADD45G, GNB3, GRIA3, HEG1, HEPH, HYAL4, JAK2, KCP, KLHL36, KLRD1, LEPR, LMOD2, MAP2, MB, MBOAT2, MID1, MSH4, MTM1, MYL12A, MYL2, NEB, NNMT, NOVA1, NPPA, NPPB, OTUD1, PARP8, PCDH9, PDE8B, PDLIM1, PLAT, PLCE1, PM20D2, POM121L2, PPM1E, PROS1, PTPN1, PTPN14, RANBP17, RASD1, RECK, RND3, RNF146, RPGR, RPL41, RPL8, RPS15, RPS6KA2, S100A1, SLC1A3, SLC25A5, SLC6A6, SLC7A8, SPOCK1, ST3GAL6, STAT4, TCAP, TENM3, TNNC1, TPD52L1, TPM3, TTLL7, UBB, USP53, WIPF3, XIRP1, XPR1, ZMAT1, ZNF189, ZNF622, ZNF827

Column: NIHMS1835045-supplement-Supp_table_34_6.xlsx-control_LMNA-Gene
Genes (10): ACSM5, ADAMTS6, APOD, CCL2, CCL21, LRP4, RGS16, SNU13, SULT1C2, TIMP1

Column: NIHMS1835045-supplement-Supp_table_34_6.xlsx-control_PKP2-Gene
Genes (21): ADAMTS6, ANKRD1, BTNL9, C12orf75, CCL21, HPSE, IGFBP5, IL33, KCNC1, LHFPL1, NANS, NEO1, PODXL, RAPGEF5, SLC27A3, SULT1C2, SYNJ1, TC2N, TIMP1, TINAGL1, ZNF385D

Column: NIHMS1835045-supplement-Supp_table_34_6.xlsx-control_RBM20-Gene
Genes (9): ADAMTS18, CCL21, FOXP2, KCNC1, LHFPL1, PFN1, SULT1C2, URB2, YAE1

Column: NIHMS1835045-supplement-Supp_table_34_6.xlsx-control_TTN-Gene
Genes (5): ADAMTS6, ADAMTS9, CCL21, S100A6, TIMP1

Column: NIHMS1835045-supplement-Supp_table_11_16.xlsx-LMNA_control-Gene
Genes (958): AAGAB, AATF, ABAT, ABCC8, ABCG2, ABHD2, ABTB2, ACADL, ACSL4, ACSM5, ACSM6, ACSS3, ACTN2, ACTN4, ACVR2B, ADAM22, ADAM8, ADGRG7, ADGRL3, ADIPOR1, ADPGK, AEN, AGAP9, AHCY, AIG1, AK4, AKAP8L, AKTIP, ALAD, ALCAM, ALDH1A2, ALDH3A2, ALDH6A1, ALDOB, ALKAL2, ALMS1, ALPK3, AMPD2, AMPH, ANGEL2, ANK3, ANKFY1, ANKRA2, ANTXR1, ANTXR2, AP4B1, AP4E1, APBB3, APPL2, AQP9, ARFGEF3, ARHGAP1, ARHGAP24, ARHGAP26, ARHGAP42, ARHGEF10L, ARHGEF11, ARID1A, ARID3B, ARIH2, ARL13B, ARNT2, ARRDC3, ARRDC4, ASCC2, ASCC3, ATAD2, ATF5, ATG4A, ATOSA, ATP2C1, ATP6V0A1, ATP8B2, ATRNL1, ATXN10, B3GALNT2, B3GALT5, BABAM2, BACH2, BAG3, BAIAP2, BBX, BCL2, BCL2L1, BCL2L13, BEND6, BICC1, BICD1, BLMH, BLTP2, BLZF1, BRCA1, BRD4, BRINP1, BRPF3, BRSK1, BTAF1, BTBD8, BTBD9, C10orf67, C14orf132, C19orf18, C19orf44, C1orf198, C1orf21, C21orf91, C5AR1, C5orf46, C5orf47, C6, C6orf62, CABIN1, CACTIN, CADM1, CADPS, CAMLG, CAPN2, CAPN9, CASQ2, CATSPER2, CBFB, CBY1, CCDC181, CCDC24, CCDC28A, CCDC40, CCDC6, CCDC7, CCDC93, CCSAP, CDC42BPA, CDC50A, CDC5L, CDKL5, CDKN1A, CECR2, CENPQ, CEP120, CEP350, CEP43, CEP89, CERS6, CFAP221, CFAP58, CFAP61, CFAP70, CHD1L, CHD2, CHMP4B, CHST3, CLEC16A, CLEC20A, CLHC1, CLSTN2, CLTCL1, CNGB1, CNKSR3, CNTRL, COL12A1, COL16A1, COL19A1, COL23A1, COL7A1, COLGALT2, COLQ, COMT, COP1, COPA, COTL1, COX10, CPEB4, CPED1, CPNE8, CRAMP1, CRB1, CREB5, CRELD1, CRIM1, CRK, CRTC2, CRYBG3, CSDE1, CSGALNACT2, CSNK1G1, CSRNP2, CTNNAL1, CTNNB1, CTSH, CYLD, CYP2J2, CYTH1, DAZAP1, DCAF8, DCBLD2, DCLK1, DCTN5, DDAH1, DDB2, DDR2, DDX17, DGKG, DHRS11, DHRS3, DHRS9, DHTKD1, DHX32, DHX9, DIAPH1, DIP2B, DIPK2A, DIXDC1, DLG5, DLGAP1, DNAI3, DNAJA4, DNM2, DOCK1, DOCK4, DOCK5, DPM1, DPYSL2, DPYSL3, DUSP10, DUSP16, DUSP5, DYNC1I1, DYNC2LI1, DYNLL2, DYRK1B, DZIP1, DZIP3, E2F3, E2F6, EAF1, ECE1, ECHDC3, EDA2R, EDEM1, EDNRA, EDRF1, EFCAB14, EFCAB6, EFNA5, EFR3A, EIF2AK3, EIF4E3, ELP1, ENAH, ENKD1, EPB41L4B, EPHA7, EPN1, EPRS1, ERC2, ERCC4, ERCC6, ERI2, ERN1, ERVK3-1, ESRRG, ETFA, EXOC6, EXOC6B, EXT1, FAM117B, FAM120B, FAM13C, FAM161A, FAM194C, FAM204A, FAM227A, FAM227B, FAM78B, FAN1, FAT3, FBXL20, FBXO22, FBXO30, FBXO42, FBXW4, FERRY3, FGD4, FGFR1OP2, FGGY, FHIP1B, FKBP5, FKRP, FLACC1, FLG, FLG2, FLNB, FLNC, FMN1, FMO4, FNDC3B, FNTB, FOXN2, FOXO1, FOXO3, FOXP2, FOXP4, FREM2, FRMD4B, FRY, FSTL3, FTCDNL1, FURIN, FXR2, GAA, GABPB2, GADD45A, GALNT10, GALNT18, GALNT2, GAS7, GATM, GBF1, GCDH, GEMIN8, GEN1, GFOD1, GJC1, GLDN, GLRB, GLS, GLT8D2, GNA13, GNG12, GOLGA6L10, GOLGA6L9, GOLGA8B, GOLGA8N, GOLGB1, GOSR1, GPR173, GPS1, GREB1L, GRIA3, GRK3, GRM1, GSDMB, GTF3C1, GTF3C3, GTPBP1, GXYLT1, GYS1, HACL1, HAPLN3, HBA1, HBA2, HBB, HDAC4, HDAC7, HEBP2, HEG1, HELZ, HEPH, HERC1, HERC4, HHAT, HIPK2, HLF, HMGN1, HMGN2, HP1BP3, HSD17B7, HSPA2, HSPG2, HSPH1, HTATIP2, HTRA1, HYAL4, ICE2, IER3, IER5, IFT54, IGF1R, IGFBP2, IGSF10, IGSF11, IL1R1, IL1RAP, IL31RA, ILDR2, INO80E, INPP5F, INSR, INTS2, INTS3, INTS7, IP6K3, IPO5, IPO9, IRF6, ITGA11, ITGB1, ITPR2, JAK1, JAK2, JARID2, JMJD4, JPT2, JUN, KAT7, KATNIP, KCNAB2, KCNJ3, KCNJ4, KCNK1, KCNK6, KCNMB2, KCNMB4, KCTD17, KCTD8, KDM3A, KDM5A, KIAA1217, KIAA1614, KIF13A, KIF1B, KIF1C, KIF20B, KIFAP3, KLF9, KLHL3, KLHL36, KLHL42, KLRD1, KPNA4, KRABD3, KRABD5, KRI1, LAMB2, LARS2, LCAT, LDLRAD4, LEO1, LEPR, LIMA1, LIN7A, LIPA, LIPE, LMLN, LMOD1, LPGAT1, LPIN1, LPP, LRIG1, LRRC1, LRRC40, LRRC49, LRRC59, LRRC7, LRTM3, LTBP1, LYPLAL1, LYST, MACF1, MAEL, MAN2C1, MAOA, MAP1B, MAP2, MAP2K4, MAP2K5, MAP3K3, MAP4, MAPK1, MARF1, MARK1, MARK4, MATN2, MB21D2, MBNL1, MBOAT2, MCAM, MCL1, MEAF6, MED12L, MED13, MED24, METTL6, MFAP3, MGA, MGAT3, MICAL2, MID1, MIDN, MINDY3, MKNK1, MKNK2, MLLT6, MLXIP, MMP24OS, MN1, MNMIP1, MNS1, MORN4, MPRIP, MRPL33, MRTFA, MRTFB, MSANTD4, MSH4, MSI2, MSS51, MSTO1, MT-ND5, MTCL1, MTM1, MTMR14, MTMR3, MTMR4, MTR, MTURN, MXI1, MXRA7, MYEF2, MYH11, MYH9, MYL4, MYO18B, MYO5A, MYO9A, MYOM3, MYSM1, NAV2, NBPF14, NCBP3, NCKAP5, NCKIPSD, NCR3LG1, NDUFAF7, NEB, NEK3, NEK4, NEK7, NEU3, NEURL1B, NF2, NFASC, NFE2L1, NFIA, NFIC, NIBAN1, NLK, NME5, NNMT, NPAS3, NPHP4, NPPA, NPPB, NPTN, NR2E3, NRXN3, NSRP1, NT5C2, NTRK2, NUAK1, NUDT16, NUP50, OAT, OBSCN, ODC1, ODF2L, OGA, OGDHL, OSBPL11, OSBPL6, OSBPL9, OSER1, OSTM1, OTUD1, OTULIN, OXCT1, P3H2, P3H3, PABPC4, PAFAH2, PAG1, PAK1, PALM2AKAP2, PALMD, PANK1, PAPPA, PARP8, PARVA, PATZ1, PCBP4, PCSK5, PCYOX1L, PDCD4, PDE3B, PDE8A, PDLIM1, PDZD2, PDZD8, PEAK1, PEPD, PER1, PEX14, PEX39, PGAP2, PGBD5, PHF12, PHF21B, PHLDA1, PHLPP2, PHYHD1, PI4KA, PIAS1, PIGC, PIK3CA, PIK3IP1, PIK3R1, PIP4K2A, PITPNB, PITRM1, PLA2G4C, PLCE1, PLEKHM1, PLEKHO1, PNMT, POLG, POLH, POLR2A, POLR3C, PPARA, PPFIA4, PPIE, PPIL2, PPM1B, PPM1E, PPM1F, PPM1L, PPP1CB, PPP1R12C, PPP1R8, PPP2R2B, PREP, PRICKLE1, PRICKLE2, PRKAR1A, PRKCE, PRKCH, PRKD1, PRKG1, PROS1, PRR14L, PRRC2A, PRRX1, PRXL2A, PSMA1, PSMD11, PSMD8, PSME4, PTCHD4, PTGER3, PTPN1, PTPN11, PTPN14, PTPN20, PTPRG, PUM1, PXYLP1, QSOX1, QSOX2, RAB11FIP1, RAB11FIP2, RAB11FIP3, RAB4A, RABL2B, RAI14, RAI2, RANBP17, RARB, RASAL2, RASSF4, RBBP6, RBCK1, RBKS, RBM5, RBMS3, RCN2, REEP1, RERE, RFNG, RFX7, RGL1, RHBDL2, RHOBTB1, RIMOC1, RMDN2, RND3, RNF115, RNF146, RNF217, ROCK2, ROR1, RORA, RPA1, RPGR, RPS6KA2, RPTOR, RRAGC, RRAS, RRAS2, RSRP1, RTN3, RTN4, RYBP, SACM1L, SACS, SAMD12, SAMD4B, SBF1, SCGB2B2, SCGB3A2, SCN3B, SDF4, SDSL, SEC16A, SERPINB6, SESN3, SETBP1, SF3B1, SFPQ, SGCE, SH3BGR, SH3PXD2A, SH3RF3, SHC2, SHC4, SHOC1, SHQ1, SIN3B, SLC15A4, SLC16A12, SLC16A9, SLC19A2, SLC1A3, SLC22A5, SLC25A23, SLC25A27, SLC25A28, SLC25A29, SLC25A30, SLC25A48, SLC28A2, SLC35G1, SLC38A10, SLC43A2, SLC4A7, SLC66A2, SLC6A12, SLC6A13, SLC6A6, SLC7A2, SLC7A8, SLCO1C1, SLK, SMC6, SMIM12, SNAP47, SNF8, SNRK, SNRPN, SOCS1, SOCS2, SORBS1, SORT1, SPATA6L, SPATS2L, SPEN, SPINK1, SPOCK1, SPPL2B, SPRED1, SPRED2, SPRED3, SRBD1, SRCIN1, SRGAP3, SS18L2, STAM, STAT4, STMN1, SUCLG2, SUCO, SUN2, SUPV3L1, SVIL, SYNE2, SYNPR, SYT11, SYTL2, TAF1C, TAF5L, TANC2, TAOK1, TARS3, TBC1D16, TBC1D17, TBC1D22A, TBC1D8, TBCE, TCAIM, TCAP, TCF12, TECTA, TENM3, TGFB2, THNSL2, THOC5, THRB, TJP1, TM7SF2, TMEM100, TMEM106A, TMEM201, TMEM232, TMEM236, TMEM71, TMTC1, TNFRSF10B, TNNT1, TNRC6C, TOP3B, TOR1AIP1, TOR1AIP2, TP53, TP53BP2, TPD52L1, TPM3, TPR, TRAF1, TRAK1, TRIM33, TRIM38, TRIM63, TRPC1, TRUB1, TSC22D2, TSPAN3, TTC21A, TTC23, TTC28, TTC39C, TTC8, TTF2, TTI1, TTLL7, TUBE1, TUFT1, TXLNB, TYW3, UACA, UBA5, UBALD2, UBAP2L, UBE2Q2, UBE2Z, UBE3A, UBR1, UBR4, UCK2, UGCG, ULK1, ULK4, UNC80, UPP1, URB1, USP24, USP53, USP6NL, UST, UTP14C, VAMP3, VCL, VEZF1, VPS13C, VPS35L, VPS41, VPS53, VRK3, VSTM2L, VWA5B1, WASHC2A, WDR35, WEE1, WIPF3, WIPI1, WLS, WNT9A, WSB1, XIRP2, XPC, XPNPEP1, XPO1, XPO6, XPR1, YBX3, YIF1B, YPEL1, YPEL2, YWHAG, ZBTB16, ZBTB37, ZC3H4, ZDHHC14, ZDHHC3, ZFAND5, ZFP28, ZFYVE27, ZMAT1, ZMIZ1, ZMYND11, ZNF106, ZNF117, ZNF175, ZNF182, ZNF189, ZNF208, ZNF214, ZNF266, ZNF280D, ZNF283, ZNF345, ZNF347, ZNF350, ZNF385D, ZNF423, ZNF441, ZNF442, ZNF471, ZNF496, ZNF507, ZNF518A, ZNF528, ZNF578, ZNF587, ZNF597, ZNF667, ZNF678, ZNF701, ZNF708, ZNF727, ZNF736, ZNF737, ZNF780B, ZNF793, ZNF821, ZNF844, ZRANB1, ZSCAN30, ZSCAN5A, ZSWIM5, ZYG11B

Column: NIHMS1835045-supplement-Supp_table_11_16.xlsx-PKP2_control-Gene
Genes (291): ABAT, ABCG2, ACADL, ACSS3, ACVR2B, AKTIP, ALDH1A2, ALDH6A1, ANGEL2, ANKFY1, ANTXR2, APBB3, APPL2, ARHGAP26, ARHGEF11, ARL8B, ARMH3, ARRDC3, ATAD2, ATG4C, ATOSA, ATP2C1, ATRNL1, BAIAP2, BCL2, BICC1, BRCA1, BTBD8, C14orf132, C1orf21, C5AR1, C5orf46, C6, CAT, CBFB, CCDC93, CDC42BPA, CDKL5, CEP350, CFAP70, CHD1L, CHD2, CHKA, CLPX, CNST, CNTRL, COL23A1, COTL1, COX10, CPEB4, CRB1, CREBBP, CREBRF, CRIM1, CRK, CTTN, CYLD, CYTH1, DAAM2, DGKG, DHRS3, DIAPH1, DOCK5, DPYSL2, DYNC1LI1, ECE1, EDA2R, EFCAB6, EGLN1, EIF4E3, ELP1, ENAH, EPB41L4B, EPN1, EXOC6, FAM13C, FAM227B, FAXDC2, FBXO42, FBXW4, FKBP5, FLACC1, FNDC3B, FOXO1, FOXO3, GALNT2, GBF1, GEN1, GLDN, GLT8D2, GPATCH8, GPHN, GRK3, GSDMB, HACL1, HBA2, HBP1, HDAC4, HEG1, HEPH, HERC1, HLF, ICE2, IGF2R, IL31RA, INSR, INTS2, IP6K3, ITGA11, JAK1, JARID2, KATNIP, KCNAB2, KIF1B, KLF9, KLHL3, KLHL36, KRABD3, LAMA3, LDLRAD4, LEPR, LIN7A, LMOD1, LPCAT2, LPIN1, LTBP1, LYST, MAP2, MAP2K5, MAP3K3, MB21D2, MBOAT2, MED12L, MED13, MED13L, MFAP3, MKLN1, MKNK2, MPP4, MRTFB, MSH4, MTMR14, MTUS1, MYO9A, MYOM3, NCKIPSD, NEU3, NEURL1B, NFE2L1, NFKBIA, NHLRC3, NSL1, NSRP1, NUP214, OSBPL11, OSBPL6, OSBPL9, OTUD7B, P3H2, P4HA1, PALM2AKAP2, PARVA, PCSK5, PDCD4, PDE3B, PDLIM1, PDZD2, PEAK1, PGAP2, PHF21B, PHLDA1, PHYHD1, PIAS1, PIGC, PIK3CA, PIK3IP1, PIK3R1, PITPNB, PLCE1, PLD1, PPARA, PPFIA1, PPM1B, PPM1E, PRICKLE2, PRKCE, PROS1, PRXL2A, PSMD8, PTPN1, PTPN14, PUM1, RAB11FIP2, RASAL2, RERE, RERGL, RHBDL3, RHOBTB1, RMDN2, RNF115, RNF146, ROCK2, RORA, RPGR, RPS6KA2, RRAS2, RSRP1, RYBP, SACS, SAMHD1, SCGB2B2, SDSL, SH3GL1, SHC4, SHOC1, SHQ1, SLC1A3, SLC22A23, SLC25A30, SLC43A2, SLC46A3, SLC4A7, SLC5A1, SLC6A6, SLC7A8, SMC6, SNAP47, SORT1, SOS1, SPINK1, SPOCK1, SPPL2A, SRGAP3, SRSF6, STARD13, STRBP, SUCO, SVIL, SYN3, SYNE2, TBC1D8, TBCE, TCAIM, TCAP, TDRD9, TMEM140, TMEM232, TMEM245, TMTC1, TNRC6C, TRUB1, TSC22D1, TSC22D3, TSEN2, TTC27, TTC28, TTLL7, TXLNB, UACA, UBALD2, UBE3A, UBE4A, UBE4B, UBR4, ULK1, UNC80, USP31, USP40, VCL, VPS35L, VSTM2L, WASHC2A, WDR26, WNT9A, XPO1, XPR1, YBX3, YWHAE, YWHAG, ZBTB16, ZDHHC14, ZNF106, ZNF189, ZNF208, ZNF280D, ZNF345, ZNF518A, ZNF678, ZRANB1, ZSCAN5A, ZYG11B

Column: NIHMS1835045-supplement-Supp_table_11_16.xlsx-PVneg_control-Gene
Genes (241): ACSM5, ADAM10, ADGRL3, AKAP10, AMPH, APPL2, ARHGAP26, ARID4B, ARRDC4, ATOSA, ATP2C1, ATRNL1, BCL2, BTBD1, BTBD9, BTN3A2, C14orf132, C1orf21, C5AR1, C5orf46, C6orf62, CAPN2, CARMIL1, CATSPER2, CBFB, CDC42BPA, CDHR3, CHD1L, CIMIP6, CLTCL1, CNNM2, CNTRL, COLQ, COTL1, COX10, CPEB3, CREB5, CRIM1, DHFR, DHRS3, DNAJA4, DOCK1, DPYSL2, EEF1A1, EFCAB7, EFL1, EIF4E3, ENAH, EPHA4, EPSTI1, ERC2, ERCC4, ETV1, EXOC6, EXOC6B, EXT1, FAM13C, FBXO42, FBXW4, FKBP5, FLACC1, FNDC3B, FOXO3, FRMD4B, FRY, FSIP1, FSTL3, GABPB2, GALM, GALNT18, GALNT2, GAS7, GLDN, GLT8D2, GPATCH8, GPR137B, GPR173, GSDMB, HEPH, HMGN2, HP1BP3, HSPA2, ICE2, IGF1R, IGFBP2, IGSF10, IL1R1, IL31RA, INPP5F, INSR, INTS2, IQGAP1, JAK1, KATNAL1, KATNIP, KCNJ4, KCNMB2, KIF13A, KIF1B, LEPR, LIMA1, LPCAT2, LRRC1, LTBP1, LYST, MAP2, MAP2K5, MAP3K3, MAP4, MARK1, MBOAT2, MCL1, MED13, MED13L, MINDY2, MRTFB, MT-ATP6, MT-CO1, MT-CO2, MT-CO3, MT-CYB, MT-ND1, MT-ND3, MT-ND4L, MT-ND5, MTMR3, MTNAP1, MXI1, MYO5A, NAV2, NCKIPSD, NEDD4, NEURL1B, NFE2L1, NLK, NPPA, NPPB, NSL1, NSRP1, ODC1, OSBPL9, P3H2, PALM2AKAP2, PDCD4, PDLIM1, PEAK1, PHF21B, PHLDA1, PIAS1, PIK3IP1, PIP4K2A, PITPNB, PLCE1, PNMT, PPM1B, PPM1F, PPP2R2B, PRICKLE2, PRKCH, PSMD8, PTH1R, PTPN14, PUM1, RAB11FIP2, RARB, RASAL2, RBKS, RHOBTB1, RMDN2, RND3, RNF217, ROCK2, RORA, RPGR, RPS6KA2, RRAS2, RTN4, RUNX2, RYBP, SEC14L1, SHC4, SHOC1, SHQ1, SLC25A27, SLC25A30, SLC6A6, SLCO1C1, SMIM12, SOCS1, SPATS2L, SPINK1, SPOCK1, SPRED1, SPRED2, SRCIN1, SRGAP3, STAT4, STX2, SUGT1, SUPT3H, SUZ12, SYTL2, TANC2, TASOR, TBC1D8, TGFB2, THRB, TMEM236, TMEM71, TMOD3, TMTC1, TPRG1, TPST2, TSC22D2, TSLIG1, TTC23, TTC28, TTLL7, UACA, UBR4, UNC80, USP3, USP40, VPS13C, VSNL1, WDR26, XPO1, XPR1, YPEL1, YPEL2, YWHAE, ZDHHC14, ZNF106, ZNF280D, ZNF345, ZNF496, ZNF518A, ZNF678, ZNF727, ZNF736, ZSCAN5A

Column: NIHMS1835045-supplement-Supp_table_11_16.xlsx-RBM20_control-Gene
Genes (247): ABAT, ABCA8, ABCG2, ADGRL3, AKTIP, ALDH1A2, APPL2, ARGLU1, ARHGEF11, ARRB1, ASPG, ATAD2, ATF5, ATG2B, ATOSA, ATP2C1, ATRNL1, B3GALNT2, BEX1, BLZF1, BTBD8, BTBD9, C14orf132, C1orf21, C5AR1, C5orf46, CAPN7, CARMIL1, CASQ2, CCDC66, CDC14B, CDK9, CDKL5, CEACAM1, CEP350, CES3, CES4A, CFAP58, CFAP70, CHST3, CHST4, CLEC16A, COBL, COL16A1, COL23A1, COL7A1, COX10, CPEB4, CPED1, CPLX3, DAAM2, DAZAP1, DCAF15, DHX9, DIAPH1, DIP2B, DLGAP1, DNAI1, DNAJC10, DNALI1, DNER, DOCK5, DTWD1, DYNC1LI1, ECE1, EDA2R, EEF1A1, EEIG1, EFCAB13, EFCAB7, EPHA7, EPN1, ERCC4, EXOC6, FAM13C, FAM161A, FAM227A, FLNB, FRMD4B, FUS, GABPB2, GALNT18, GALNT2, GEN1, GK3, GLT8D2, GOLGA8N, GRIA3, HBA1, HBA2, HBB, HEG1, HEPH, HERC1, HIPK2, HMGN1, HVCN1, ICE2, IDS, IFFO2, IFT43, IGF1R, IGSF10, IL1R1, INAFM2, INTS3, INTU, ITGA11, ITPR1, JARID2, KATNIP, KCNAB2, KLHL3, KLHL36, L3MBTL4, LAMA3, LCN12, LDLRAD4, LENG8, LMLN, LMOD1, LPIN1, LRP8, LRRC1, LTBP1, LYST, MAFK, MAP2K5, MB21D2, MCAM, MED12L, MKNK2, MN1, MT-ND5, MTM1, MTMR14, MTMR3, MYL4, NAAA, NCBP3, NEB, NEU3, NEURL1B, NFE2L1, NFKBIA, NPHP4, NPPA, NPPB, NTRK2, NUMA1, OGT, OSBPL11, OSBPL6, OSBPL9, P2RY12, PABPC4, PABPN1, PAG1, PAK1, PAK2, PALM2AKAP2, PCNT, PDCD4, PDE3B, PDE8B, PDLIM1, PHF21B, PIK3IP1, PITPNC1, PLCE1, PPM1E, PPP1R12C, PPP2R1A, PPWD1, PRIMA1, PRKD1, PSMA1, PSMD8, PSME4, RANBP17, RASSF4, RBCK1, RBMS3, RHOBTB1, RMDN2, RORA, RPGR, RRAS, RSRP1, RTN4, SACS, SCN5A, SETDB2, SFPQ, SH3BP5, SH3RF3, SHOC1, SLC1A3, SLC22A23, SLC22A5, SLC25A27, SLC44A1, SLC6A6, SLC7A2, SLC7A8, SMC6, SNAP47, SOCS1, SOCS2, SORT1, SPECC1L, SPINK1, SPOCK1, SPSB1, SRCIN1, STX2, TMTC1, TNK2, TSEN2, TTC23, TTC8, TTLL7, UACA, UBR2, UBR4, ULK1, UNC13D, UNC80, URB1, USP6NL, WASHC2A, WNT9A, XPO1, XPR1, YWHAG, ZBTB16, ZDHHC14, ZMIZ1, ZMYND8, ZNF106, ZNF318, ZNF345, ZNF518A, ZNF536, ZNF836, ZRANB2, ZSCAN5A

Column: NIHMS1835045-supplement-Supp_table_11_16.xlsx-TTN_control-Gene
Genes (361): ABAT, ABCC8, ABCG2, ABHD17C, ABTB2, ACADL, ADGRL3, AHCY, AK4, AKTIP, ALDH6A1, ALDOB, ANGEL2, ANXA11, AP4E1, APPL2, ARHGAP26, ARHGEF10L, ARID3B, ASCC2, ATAD2, ATF5, ATOSA, ATP2C1, B3GALNT2, B3GALT5, BAIAP2, BCL2, BLMH, BTBD8, C11orf65, C14orf132, C1QTNF7, C1orf21, C5AR1, C5orf46, C6, CARMIL1, CASQ2, CAT, CBFB, CC2D2A, CCDC122, CCDC6, CCDC93, CDC5L, CDKL5, CECR2, CEP350, CEP95, CFAP58, CHD1L, CHD2, CHKA, CHST3, CLEC16A, CLEC20A, CLTCL1, CNTRL, COG3, COLQ, COPA, COTL1, COX10, CRACR2A, CREB5, CRIM1, CSGALNACT2, CYLD, CYTH1, DGKG, DHFR, DHRS11, DHRS3, DIAPH1, DIXDC1, DOCK1, DOCK5, DPYSL2, DSC1, DYNC1LI1, DYNC2LI1, E2F3, ECE1, ECHDC3, EDA2R, EFCAB7, EIF4E3, EPB41L4B, ERAP1, ERCC4, ERI2, ETFA, EXOC6, EXOSC7, FAM227B, FAXDC2, FBXO42, FKBP5, FLACC1, FMO4, FNDC3B, FOXO1, FOXO3, FRMD4B, FRY, GABPB2, GALNT2, GBF1, GDAP1L1, GEMIN8, GEN1, GJA5, GK3, GLS, GOLGA7B, GREB1L, GRK3, GSDMB, HACL1, HEG1, HEPH, HERC1, HLF, HMGN1, HMGN2, HSPG2, HSPH1, HTR1E, HYAL4, ICE2, IGF1R, IL31RA, ILDR2, INSR, INTS2, INTS3, IPO11, ITGA11, JAK1, JAK2, JARID2, KATNAL1, KATNIP, KCNAB2, KCNJ3, KCNMB2, KCTD1, KIAA1217, KIF13A, KIF1C, KIFAP3, KLF9, KLHL3, KLHL36, LARS2, LDLRAD4, LEPR, LGI4, LIN7A, LMOD1, LRIG1, LTBP1, MADD, MAEL, MAOA, MAP2, MAP2K5, MAP3K3, MARK1, MATN2, MBOAT2, MEAF6, MED13, MFAP3, MID1, MIPEP, MKNK1, MLLT6, MNS1, MRTFB, MT-ND5, MTM1, MTMR14, MTURN, MYH10, MYO18A, NAAA, NCBP3, NCKIPSD, NCR3LG1, NEK3, NEURL1B, NF2, NFE2L1, NPPA, NPPB, NSRP1, OBSCN, ODC1, OGDHL, OIP5, OSBPL11, OSBPL6, OSBPL9, PAFAH2, PARP8, PARVA, PDCD4, PDE3B, PDLIM1, PDZD2, PGAP2, PHF21B, PHYHD1, PIK3IP1, PIK3R1, PLA2G5, PLCE1, PLEKHM1, PODXL, POLG2, PPARA, PPM1B, PPP2CB, PRICKLE2, PRKD1, PROS1, PRPSAP2, PRRC1, PSMD8, PSTK, PTPN1, PTPN11, PTPN14, PTPN3, RAB11FIP1, RABGAP1L, RANBP17, RARB, RASAL2, RASSF4, RBKS, RBL2, RHBDL2, RHOBTB1, RIDA, RMDN2, RNF146, RNF217, ROCK2, RORA, RPGR, RPS6KA2, RRAS2, RYBP, SACS, SAMHD1, SCGB3A2, SDSL, SETDB2, SFPQ, SFRP5, SHC4, SHOC1, SHQ1, SLC1A3, SLC22A23, SLC24A5, SLC25A29, SLC25A30, SLC35G1, SLC43A2, SLC46A3, SLC4A7, SLC5A1, SLC6A6, SLC7A8, SLCO3A1, SMAD6, SMAD9, SMC6, SMOC2, SNAP47, SOCS1, SORT1, SOS2, SPINK1, SPOCK1, SPPL2A, SPRED1, SPRED2, SPSB1, SRCIN1, SRGAP3, STARD13, STAT4, STRADB, SUPV3L1, SVIL, SYN3, SYNE2, SYNE3, TANC2, TBCE, TCAIM, TFB2M, TMEM181, TMEM266, TMEM71, TMTC1, TPM3, TPR, TPST2, TRNP1, TSC22D1, TSPAN3, TTC23, TTC28, TTLL7, TUBE1, TXLNB, TYW3, UACA, UBALD2, UBR1, UBR4, ULK1, UNC80, URB1, VCL, VSTM2L, VWA5B1, WASHC2A, WASL, WEE1, WNT9A, XPO1, XPR1, YPEL1, YPEL2, YWHAG, ZBTB1, ZBTB16, ZDHHC14, ZDHHC3, ZMAT1, ZMIZ1, ZNF106, ZNF189, ZNF208, ZNF280D, ZNF441, ZNF496, ZNF518A, ZNF678, ZNF727, ZNF793, ZNF844, ZRANB1, ZYG11B

Column: NIHMS1835045-supplement-Supp_table_10.xlsx-control_LMNA-Gene
Genes (627): A2M, ABCA10, ABCA6, ABCA7, ABCG1, ABHD14B, ABRA, ACAT1, ACBD5, ACSS2, ACTB, ACTG1, ACYP1, ADAM11, ADAM12, ADAM23, ADAMTS1, ADAMTS7, ADGRE5, ADH1B, ADRB1, ADRB2, AFMID, AGT, AK9, AKAP9, ANAPC15, ANXA13, AOPEP, APOBEC2, APOD, AQP4, AQP7, AR, ARAF, ARFRP1, ARHGAP22, ARHGEF2, ARHGEF3, ARHGEF40, ARID3A, ARK2C, ARRB2, ART1, ASAH1, ASAP3, ASB10, ASB18, ATP2B4, ATP5IF1, ATP5ME, B3GALT2, B3GAT2, B4GALNT3, B4GALT6, BCAM, BCKDK, BCL11A, BCL6, BCORL1, BDNF, BEST3, BHLHE40, BLVRB, BMP7, BZW2, C17orf78, C1R, C1RL, C1orf35, C2orf68, C3, C9orf72, CA14, CACNB2, CADPS2, CAPN1, CATSPERB, CCDC179, CCDC85A, CCDC9B, CCL2, CCND3, CD58, CDC37, CDCA2, CDCA7L, CDH13, CDH22, CDH6, CDK6, CDON, CEACAM19, CEP85L, CERS4, CES2, CFAP418, CFD, CHDH, CHL1, CHPF, CLEC2D, CLIC2, CLIC5, CLIC6, CNN2, CNPPD1, CNPY4, COG5, COL15A1, COL1A1, COL25A1, COL27A1, COL5A3, COL6A1, COL6A2, COMTD1, CORIN, CORO6, COXFA4L2, CPS1, CRACR2B, CREB3L1, CRIP2, CSF1, CSKMT, CSRP2, CWC25, CXADR, CXCL12, CYB561A3, CYBA, DAAM1, DCN, DDX39A, DGKA, DHRS7C, DIAPH3, DIPK1A, DMAC2, DNAH11, DNAH3, DNAJB1, DNM1, DOP1B, DPAGT1, DVL1, DYNLT2, DYRK3, DZIP1L, EDA, EEF2K, EFEMP1, EFHC2, EFHD1, EGF, EHD1, EHD4, EIF2B4, ELF3, ELFN1, EMILIN2, EML1, EMP2, EMP3, ENDOV, ENO3, ENPEP, EPHB1, EPHX1, EPOR, ETNPPL, ETS1, ETV6, EVA1A, EXD1, EXPH5, FAAH, FAHD1, FAM110D, FAM124A, FAM219B, FAM43A, FAM78A, FAM81A, FBLN2, FBLN5, FBN2, FBXO46, FBXW7, FBXW8, FER1L6, FGF10, FGF12, FGF14, FGF7, FHIP1A, FHL3, FLOT1, FLOT2, FLT3, FMNL2, FNBP4, FRAS1, FSD2, FUCA2, FYCO1, G0S2, GALE, GALNTL6, GAREM1, GAS2, GDPD1, GEM, GGT5, GIPR, GJA1, GLA, GLOD4, GMNC, GP1BA, GPNMB, GPR22, GPRC5B, GPX3, GRAMD1A, GRB7, GRIK1, GRIN2A, GRIP1, GRM8, GRXCR2, GSS, GZF1, H1-0, H2BC21, HAND2, HAUS8, HCFC1R1, HDAC11, HEATR5B, HECW2, HEY2, HIVEP3, HMG20B, HMGN3, HNRNPA1L3, HOOK1, HOOK2, HPS4, HRH2, HSPA12A, HSPB7, HTR4, HTRA3, IDH2, IER5L, IFITM2, IFRD2, IGFBP5, IGFBP6, IGHMBP2, IGSF3, IL13RA1, IL17RB, IL17RD, IL1RAPL1, IMPA2, INPP5J, IQGAP2, IQSEC1, IRX4, ISOC1, ITGA3, ITGB6, ITPRID1, JRKL, KCNIP3, KCNJ5, KIF22, KIFC3, KLF6, KLHDC8B, KLHL21, KLHL32, KY, KYAT1, LAMA5, LAMB3, LARP6, LDAF1, LDHA, LHFPL6, LMO1, LNPK, LOC102724023, LONRF3, LPAR5, LPCAT4, LRATD1, LRP1, LRP4, LRRC10, LRRC14B, LRRC39, LRRFIP1, LRRTM4, LRSAM1, LRTM1, LSAMP, LUZP2, LZTFL1, LZTS2, MACROD1, MAGIX, MAL2, MAN1C1, MAN2A2, MAP2K6, MAP3K11, MAP3K14, MAP3K8, MAPKAPK3, MARCHF11, MBOAT1, MBP, MCRS1, MCTP2, MED22, MEGF9, MEI4, MEIS1, MET, MGST1, MID1IP1, MLST8, MLXIPL, MMP15, MOG, MORF4L1, MPPED2, MRPL14, MRPS6, MTA1, MTCH1, MTHFD2, MTUS2, MUS81, MVB12A, MYL6, MYL7, MYO1B, MYO1E, MYO9B, MYOCD, NAPRT, NAV1, NAV3, NBPF1, NDRG2, NDUFAF8, NEIL1, NFE2L3, NFXL1, NHS, NIN, NIPAL1, NIPSNAP3A, NIPSNAP3B, NKAPL, NKX2-5, NR1H3, NRAP, NREP, NRP1, NTM, NTRK3, NUDT12, NUDT4, NXN, P3H4, PACSIN3, PARP1, PARP12, PATJ, PBX1, PCDHB15, PCIF1, PCOLCE, PCSK2, PDE1C, PDE2A, PDE4A, PDGFRB, PDIA5, PDPN, PEA15, PEX10, PFKFB2, PFKFB3, PFKM, PGM2L1, PHACTR3, PHETA1, PHTF2, PIAS3, PITPNM2, PKIA, PKNOX2, PKP4, PLA2G2A, PLA2R1, PLCD3, PLEKHA4, PLEKHA7, PLEKHG5, PLK2, PLN, PLP2, PLPP7, PLXNC1, PNRC2, POFUT4, POLM, POLR2I, PPARGC1B, PPP1R12B, PPP1R13L, PPP1R16A, PPP1R17, PPP1R1A, PPP1R1C, PPP1R3B, PPP1R3C, PPP2R5C, PRELID2, PRKCD, PROB1, PRRC2B, PSME2, PTDSS1, PTGIS, PTMA, PTMS, PTN, PTP4A3, PYGM, PYGO1, QPRT, QRFPR, RAB26, RAB29, RAD23A, RANBP1, RAPGEF4, RASGRP2, RASGRP3, RASL12, RASSF3, RBFOX1, RBFOX2, RCCD1, RERG, REV1, RGMA, RGS3, RGS6, RHOA, RHOT1, RNASEK, RNF122, RNF157, RNF220, RNF5, ROBO1, RSAD1, RSU1, RTKN, RTL8C, RUBCNL, S100A4, S1PR3, SAMD10, SBK1, SCN1A, SCN9A, SCPEP1, SCUBE3, SDK1, SDR39U1, SEC14L5, SEC61B, SEL1L3, SELENBP1, SELENOM, SELENOS, SEMA3A, SEMA5B, SERINC5, SERPINB1, SERPINF1, SERPING1, SF3A2, SGCB, SGF29, SGSM1, SH3KBP1, SH3RF2, SHARPIN, SHISA8, SHTN1, SIAH1, SIGIRR, SLC12A7, SLC16A5, SLC16A7, SLC1A2, SLC27A6, SLC29A1, SLC2A5, SLC35F1, SLC36A1, SLC36A2, SLC38A4, SLC51A, SLC75A1, SLC8A1, SMCO1, SMIM5, SMTNL2, SMYD1, SNRPD2, SOCS3, SORCS1, SPC24, SPHKAP, SPTBN5, SPTLC3, SREBF1, SRSF10, SSUH2, ST8SIA1, STAB1, STAT3, STEAP1B, STEAP2, STEAP3, STEAP4, STK17A, STRIP2, STX10, STXBP6, SUMF2, SUOX, SWSAP1, SYNM, SYP, TBX20, TCEA3, TCEAL1, TCEAL9, TCF4, TEAD2, TECR, TECRL, TENT5C, TESC, TGFA, THAP8, TIMP1, TIMP2, TLL2, TLN2, TM4SF1, TMED4, TMEM106C, TMEM132B, TMEM14A, TMEM220, TMEM38A, TMEM51, TMEM65, TMUB1, TNFAIP8, TNIK, TNNI3K, TOM1, TOMM40, TOX, TPM2, TRABD, TRAM2, TRIM3, TRIM47, TRIP10, TRIQK, TRMT9B, TRPC4, TSPAN4, TSPEAR, TTLL1, TTYH2, TUSC3, UBAP2, UFM1, UNC5B, URM1, USP39, VAMP1, VAT1L, VIPR2, VPS35, VSIR, VWC2, WDR62, XIRP2, XPO4, YWHAZ, ZBTB43, ZFAND2B, ZMAT4, ZNF260, ZNF521, ZNF638, ZNF76, ZNRF1, ZPBP
